Source: Rummagene, which extracts columns of genes from supplementary tables. Genes are given as human symbols even where the study used another organism, and not in the table's order.

Genes (13): P2RY13, P2RX6, P2RY2, P2RY4, P2RX1, P2RX2, P2RX4, P2RX7, P2RY1, P2RY6, P2RY14, P2RX3, P2RX5
Column: fmed-07-00506.nxml--Purinergic_receptors
Caption: of intracellular NO, which is associated with ECM degradation and chondrocyte apoptosis (129, 137) (**Table 2**)  Description of purinergic receptor roles in osteoarthritis (OA), obesity and type 2 diabetes (T2D)A1RA2ARA2BRA3RP2X1P2X2P2X3P2X4P2X5P2X6P2X7P2Y1P2Y2P2Y4P2Y6P2Y11P2Y13P2Y14

Paper: PMC7485330
